Paper: PMC5799615
Gene lists read by software from the paper's tables and supplementary files (Rummagene). Names were converted to human gene symbols, whatever the organism studied; row order is not kept.

Column: CCR3-6-330-s001.xlsx-Sheet1-Unnamed_2
Caption: variants including four autosomal dominant inherited types and six autosomal recessive inherited types (Table **S1**)  Table S1. Gene variations with phenotype‐causing potentiality  Click here for additional data file
Genes (8): ASXL3, ATP4A, CAND2, DISC1, KIF20A, P3H3, PPP2R2C, SNCG
